Gene lists read by software from the paper's tables and supplementary files (Rummagene). Names were converted to human gene symbols, whatever the organism studied; row order is not kept.

Genes (20): COL5A1, SERPINE2, PLOD2, MMP1, SERPINE1, CTHRC1, CXCL13, COL4A1, CXCL1, COL3A1, POSTN, TNC, RPS18, SDHA, PDPN, SERPINH1, P4HA2, THBS2, COL5A2, GAPDH
Column: 1472-6750-11-46.nxml--Gene_Symbol
Caption: Green I fluorescent dye [8,9]. Gene IDs and primer sequences are described in Table **2**  Primer sequences used in the RQ-PCR experimentsGAPDHRPS18MMP1COL4A1COL5A1THBS2TNCCOL3A1COL5A2PDPNPOSTNSERPINE2SERPINH1SDHAPLOD2P4HA2CTHRC1CXCL1CXCL13

Genes (19): SDHA, SERPINH1, GAPDH, COL5A2, THBS2, SERPINE2, RPS18, MMP1, PLOD2, TNC, CXCL1, CXCL13, COL4A1, COL3A1, COL5A1, P4HA2, PDPN, POSTN, CTHRC1
Column: 1472-6750-11-46.nxml--Gene_symbol

Paper: PMC3103428
